Source: Rummagene, which extracts columns of genes from supplementary tables. Genes are given as human symbols even where the study used another organism, and not in the table's order.

Genes (5): SLC4A10, SLC4A8, SLC4A7, SLC4A5, SLC4A4
Column: nihms721676.nxml--Gene_symbol
Caption: gene symbol, physical position, number of tag SNPs and encoded protein were presented in **Table 1**  Characteristics of five NCBT genesSLC4A4SLC4A5SLC4A7SLC4A8SLC4A10

Paper: PMC4873465
